Paper: PMC12193312
Gene lists read by software from the paper's tables and supplementary files (Rummagene). Names were converted to human gene symbols, whatever the organism studied; row order is not kept.

Column: ijms-26-05837.nxml-Table_1-Primer
Genes (8): SOX9 B2M COL1A1 RUNX2 HAPLN1 COL2A1 ACAN TRPV4
